Gene lists read by software from the paper's tables and supplementary files (Rummagene). Names were converted to human gene symbols, whatever the organism studied; row order is not kept.

Genes (44): ABI2, ADCY10, AGTR2, BAIAP2, CYFIP1, CYFIP2, ELMO2, EPHA4, FN1, IQGAP2, IQGAP3, KALRN, MAP2K3, MAP2K6, MAP2K7, MAP3K11, MAPK1, MAPK11, MAPK12, MAPK13, MAPK3, NCF2, NCF4, NCKAP1, NCKAP1L, NOX1, NOX3, P2RY1, PAK3, PAK4, PAK5, PARD3, PARD6A, PARD6B, PARD6G, PIP5K1A, PIP5K1B, PRKCI, RHOG, TRAF6, WASF1, WASF2, WASF3, WASL
Column: pone.0228926.s001.docx-0-Gene_symbol
Caption: **S1 File**  Extended version of materials and methods; S1-S5 Figs; S1-S13 Tables.(DOCX)  Click here for additional data file

Genes (56): ABL2, ACE2, ADRA2C, AR, ATP6AP2, AXL, BRCA1, CACNB2, CASP3, CD19, CD47, CD86, CDH1, CREBBP, DCC, DCN, EDN3, EFNB3, EPHA4, EPHB1, ESR1, FGB, FGF1, FGF8, FRS3, FYN, GLMN, GP9, GRB7, GRIN1, IL1A, IRS2, ITGB5, JAK2, L1CAM, LYN, MDM2, MET, MUC1, NCK2, NGF, NHERF1, NPM1, NRG1, PAK1, PAK2, PDGFA, PRKAB1, PTGS2, RACK1, RAPGEF1, RHOQ, SERPING1, SYK, TJP1, VAV1
Column: pone.0228926.s001.docx-2-Gene_symbol
Caption: **S1 File**  Extended version of materials and methods; S1-S5 Figs; S1-S13 Tables.(DOCX)  Click here for additional data file

Genes (13): ATP6AP2, CASP3, FGB, FGF1, FN1, IL1A, ITGB5, MAPK1, MAPK3, NPM1, NRG1, PDGFA, SERPING1
Column: pone.0228926.s001.docx-8-Gene_symbol
Caption: **S1 File**  Extended version of materials and methods; S1-S5 Figs; S1-S13 Tables.(DOCX)  Click here for additional data file

Genes (10): AGER, FGB, FGF1, IL1A, ITGB5, NPM1, NRG1, SERPINE1, SERPING1, YWHAG
Column: pone.0228926.s001.docx-10-Gene_symbol
Caption: **S1 File**  Extended version of materials and methods; S1-S5 Figs; S1-S13 Tables.(DOCX)  Click here for additional data file

Paper: PMC7018085
